Gene lists read by software from the paper's tables and supplementary files (Rummagene). Names were converted to human gene symbols, whatever the organism studied; row order is not kept.

Genes (8): PI4KB, ITGA3, AKT1S1, RAB30, SLC29A4, ATOX1, POLRMT, MAD1L1
Column: v1.xml-Table_3-UCSC_Gene_Name

Paper: PMC13261350
